Paper: PMC11234812
Gene lists read by software from the paper's tables and supplementary files (Rummagene). Names were converted to human gene symbols, whatever the organism studied; row order is not kept.

Column: ol-28-03-14540.nxml-Table_II-Gene_mutation_item
Genes (8): AMER1, APC, EGFR, KRAS, PIK3CA, PTEN, TP53, TSC1
